Paper: PMC5788638
Source: Rummagene, which extracts columns of genes from supplementary tables. Genes are given as human symbols even where the study used another organism, and not in the table's order.

Column: oncotarget-09-2268-s003.docx-0-Gene_Name
Caption: whole exome sequencing in the resistant and control Reh cells (Supplementary Tables 1 and **2**)
Genes (73): ADCY2, ADGRA1, AKAP9, ARID2, ARID4B, ARID5A, ATP2A1, BCAN, BRPF3, CASKIN1, CLN6, CPNE7, CRYZL1, CSMD1, CYLC2, DHX8, DNAH9, DNAJC11, EDRF1, EIF5B, EML4, ERCC4, ESPL1, FAM114A1, FHDC1, FNDC11, GOLGA4, GPR25, HPRT1, HRH3, KLF1, KRT77, LHX1, LRP1, MAP1B, MEGF9, MKI67, MTSS2, MUC4, NLRP3, OR6C1, PANX1, PHLDA1, PLEKHG5, POLG, POLQ, PRG4, RAPGEF3, RBP3, RET, S100A1, SARM1, SCN2A, SEC16A, SGO2, SH3RF2, SLC22A10, SLC22A4, SLX4, SMARCD3, SP9, STAM, SV2B, TNNT1, TPI1, TRIM21, TYMS, USP5, VWDE, ZKSCAN1, ZNF493, ZNF585B, ZNF701

Column: oncotarget-09-2268-s002.docx-0-Gene_Name
Caption: Reh-6TGR cells, we performed whole exome sequencing in the resistant and control Reh cells (**Supplementary Tables 1**)
Genes (99): ABL1, ADCY2, ADGRA1, ANAPC5, ARID1A, ARID2, ARID4B, ARID5A, ATP2A1, ATP2A3, AVP, BCAN, BRPF3, CACNA1F, CACNA1I, CACTIN, CAGE1, CASKIN1, CEACAM3, CEBPZ, CFAP43, CIT, CNGA3, CPNE7, CSMD1, CST1, CTU2, DISP2, DNAH6, DNAH9, DRAP1, EBF2, EDRF1, EML4, ESPL1, FASN, FNDC11, GP5, GPR25, HEXIM2, HHIPL2, HPRT1, HRH3, JMJD1C, KCNMA1, KLF1, KMT2A, KRT77, LCN8, LHX1, LRP1, MNS1, MTCL3, MTSS2, MUC16, MYO16, NARF, PANX1, PCYOX1, PEAK3, PHLDA1, PLEKHG5, POLG, POPDC3, RALGDS, RAPGEF3, RBP3, RET, RPAP3, SALL3, SAMD4A, SBNO1, SCN2A, SEC16A, SERPINA6, SH3RF2, SIPA1L1, SLC22A4, SLC75A1, SLITRK6, SLX4, SMARCD3, SPG11, SPTB, STAM, SV2B, TNNT1, TOX2, TPI1, TTN, TYMS, U2AF1L4, USP40, USP5, ZFPM1, ZNF14, ZNF585B, ZNF681, ZSWIM8
